Source: Rummagene, which extracts columns of genes from supplementary tables. Genes are given as human symbols even where the study used another organism, and not in the table's order.

Genes (5): KRT3, KRT4, KRT1, KRT7, KRT5
Column: 12909_2021_Article_3076.nxml--Unnamed_0
Caption: It is notable that the effect size, as measured by Cohen’s d, is large (**1**)  Students pre- and post-survey responses on COVID-19 knowledge questionsK1K2K3K4K5K6K7Knowledge Composite Rating Score

Paper: PMC8902280
